Source: Rummagene, which extracts columns of genes from supplementary tables. Genes are given as human symbols even where the study used another organism, and not in the table's order.

Genes (8): BCL11A GFRA1 HPSE MYC NF1 PHLPP1 TCEAL1 TIMP3
Column: 12943_2018_Article_934.nxml--Target_gene
Caption: has been multiple functional cancer-associated circRNAs screened and identified by different research groups (Table **2**)  A list of circRNAs in tumorigenesisp21TIMP3/GFRA1BCL11APHLPP1MYCFAK,IGF1R, EGFR, YY1NF1HPSEp21, PTEN

Paper: PMC6325800
